Gene lists read by software from the paper's tables and supplementary files (Rummagene). Names were converted to human gene symbols, whatever the organism studied; row order is not kept.

Genes (1630): PRPS1L1 RUVBL1 C8B SEC24C MYL1 SRPRB RPL4 PARVA TMEM43 BZW2 LMO7 ANXA3 CARNMT1 COL1A2 HMBS TIAL1 DNAJC3 S100A13 PSPC1 MYBPH NCEH1 SBDS ACAD10 MYADM AARS1 ALDH9A1 DYNC1LI1 MAPRE2 CTSL PSMB1 ITIH4 PSMA4 BCS1L ANXA7 HSPA12A PRDX4 UFSP2 ASPN IMPA2 PAK1 MTFP1 LCP1 GMPPB NDUFB6 SEC31A ASAH1 GLRX3 CNOT12 ATP5F1B GTF2I NDUFB11 MIPEP SCCPDH TAGLN2 COTL1 STAT1 LPP MYH10 PSMD11 TLN1 BGN DHRS7B EIF3M ACTN4 LSS SIRT2 EIF4A1 AKT2 TSG101 RALA PTGR3 MAVS CAPN5 VAMP3 LSM2 GRSF1 AQP1 CAPN3 S100A8 CUL5 NDUFS5 LAMTOR1 EEA1 ECHDC2 TXNL1 CRYAB CTNNA1 TNPO2 SLC25A11 UBE3C FUCA1 HTRA2 LNPK PGAM1 RNPEP COPS8 FAH ALB SAR1A APEX1 MRC1 PPM1B AKR1B1 LY6G6C GFPT1 SFXN3 CHMP4B CCT8 PCCB LUM SNTB1 UBR3 SRSF3 GNA13 TOMM40 MYH9 KRT5 DHX15 EIF4B EXOC2 ATIC UQCRB FGG COQ10A LZIC ACTR2 SPR MCCC1 PDIA3 HOMER1 ABHD10 EIF5 ATP2B4 NFU1 TMT1A FABP5 CA14 NDUFS3 TRIM72 PSME1 RPS25 SIAE PFKM PSMA8 APOBEC2 ALDH7A1 STT3A SNRNP70 EHD1 YWHAE NLRX1 GSR MYL6 LAMA4 YBX3 RAB21 COX7A1 HSD17B10 SCLY SNTB2 STT3B CLUH NPEPPS MTDH GDPD1 LGALS1 VPS29 SNRNP200 SMYD1 EIF3F PTGR1 DNAJC10 NNT ITIH2 TACC2 UFL1 UBA1 MRPL39 CAND1 SH3BGR FSD2 HMGCS2 MAP1A TOR1AIP1 ABCF1 SQOR HYI FUS STK39 S100A1 NUP98 GPX1 TACC3 NFKB1 MTCH2 HM13 MAOA CDC42 CNTFR STOM APOC3 BANF1 ABCE1 SH3BGRL3 SLC25A24 ENOSF1 PFKP CD109 PSMB2 RANBP1 PTER RAB10 ETFB NDUFV2 NDUFS2 PPP1CC MAP2K6 PALMD PFDN5 EMC7 PDLIM1 BDH1 MYOF VWA8 NUP93 PDIA6 UNC45B SAR1B C8A MIX23 PRDX6 USP7 CAVIN3 RCN1 SPTAN1 HPRT1 JPT1 PPM1F LSM5 NAXD DDAH1 PSAP BST1 UBE2G2 XPO1 MECR SLC16A1 RFTN1 ANXA4 LANCL1 ACADVL PIGR DPY30 CAMK2D PSMC6 LMCD1 SEC61G GMFB ENOPH1 IARS1 SDR39U1 MATR3 COPG1 KLHL41 PSMD7 KYAT3 ERP29 IPO5 DCTN1 COL4A6 PSMD8 FAM47E-STBD1 ACSL6 YEATS2 SNX6 UQCRC1 ME1 SYNPO2 PTBP3 FGF1 UTRN MGST3 COXFA4 WARS1 TIMM44 TKT HBA1 HSPH1 FXN SERPINH1 TXNRD1 ESYT1 CISD1 TIMM50 COA6 PCYOX1 PXN LCMT1 CPT1B TCAP HIBCH DDX39B SLC2A4 KRT78 TUFM SLMAP PHKA1 DNAJA2 CAPN2 CLASP1 COL4A1 PGAM2 ELAVL1 PREB DUSP3 RO60 MTOR STRN3 NLN YWHAG PEF1 CA1 TAF15 RPL13A ADA EIF4G2 UBQLN2 CTSA ATP1B3 BCKDHB LTA4H UBE2L3 CBR4 NDUFS4 MFN1 TGFB1I1 ITGA7 GYG1 CLIC1 NIT2 PPP3CC SPINK9 ATP2A1 EIF2A SUCLG2 IL1RAP COL18A1 EPDR1 CLEC3A SCFD1 CAVIN1 PSMD1 CD55 SRP54 ARL1 NQO1 CAVIN2 S100A11 ENO1 HHATL ANXA8 NT5E IDH3A CYP1A2 RCC1 PSMB3 LAMC1 OXSM EIF3I UBFD1 SARNP AAMDC CPPED1 IQGAP1 LRP1 PBDC1 PDHX PURA GBE1 COL4A5 LDHD NDUFAB1 ACSL4 SPARCL1 NOMO2 ERLIN1 NIT1 MYLK2 EPHX2 YWHAH GANC RBP4 RNF123 C4A RPS15 WDR77 IDE CHID1 ANK1 TST TRAPPC9 UQCC2 ZYX CFI NT5C2 HNRNPAB PSMA3 MYH7 PADI2 RDH14 DMAC2L GNG12 CLCC1 F13A1 HNRNPR HSPB7 COASY TPPP PCYOX1L SNX2 TANGO2 EIF2S1 TMEM126A HSP90B1 DPP4 ERP44 SORBS1 ALPK3 KRT7 MYH3 TUBA8 SETD7 MIF MAPK3 HNRNPH3 NDUFC1 TSLIG1 ANK3 GALM NENF NUDT9 TXNDC17 COPB2 COX15 AP2B1 SRP72 PITHD1 MYH2 SRP68 YARS1 SNTA1 PTBP2 GFM1 MYBPHL SERPINF2 NAGK CCT4 UBE2D4 CEP76 CSTB C5 MFAP4 G3BP2 HSP90AB1 PRKAB2 DRG1 SORT1 EPHX1 HADHA VDAC2 NDUFB3 DDX1 AP1G1 SDHA SLC4A1 SPEG MRPS35 RAE1 HAPLN1 HYOU1 MYO1C PSMD13 WDR1 AIFM2 ATAD1 PSMB6 ACOT13 TPM3 FHL1 PSMD6 ILF2 FGL2 COX5A ANO10 HNRNPD NDUFB7 ACAT1 SLC37A4 CTNNA2 CYFIP1 RAB12 GCAT SERPINB9 GOT1 PITRM1 GMPR PDXK FUBP1 RPL18 CAST HNRNPA2B1 RTCB SDF2 UROD ANXA1 PRX SYNE1 ARHGAP17 TSLIG3B ECI1 LACTB2 RPS16 AP1M1 METAP2 SCARB2 GPX8 RRBP1 CTTN GDI1 D2HGDH PLAA PRKAG1 SERBP1 TIPRL SSR1 PIGT NAPG ADK SCRN2 DDX19B ABCB6 PIP4K2B TRIP12 COL6A2 SERPING1 HSPA5 CTNNB1 SDHD NUCB2 COPS7A JUP BIN1 SEC13 MTX1 NFIA MSRA HDHD5 FLNB VAPA TMED2 COPA MMRN2 ARPC2 COMTD1 ALDH18A1 PDCD6IP SFXN1 TMOD1 ACTR10 DNM3 APMAP CAVIN4 GPT2 CISD2 MDH2 NUB1 FHL3 AIMP1 TGFBI PLPP3 FABP3 LASP1 MLF1 EMD ACTN2 COA3 GRHPR IDH2 THAP4 MTR PPID GOLT1B ECHDC3 PON1 FLOT2 CYB5R3 APOD EFEMP1 UBXN1 VWF KHSRP MAP2K1 CACYBP ALAD SH3BGRL LCN12 FNTA SYNCRIP SH3KBP1 NQO2 CLU L2HGDH NXN ABCF2 NDUFAF6 RCN2 DBT UBR4 HEBP1 ADSL TRAP1 FBLN5 PFKL FOLH1 ATP5PF SYNPO CUL3 SLC44A2 RPS12 EPB42 ACADSB NDUFS6 ATPAF1 PITPNA SCEL SEC22B RIGI LMAN1 MYOT KHDRBS1 PABPC4 PDCD4 MVP PRKAR1A PDPR CKM FBP2 PTPN11 MAT2B EIF3H MYL9 DHRS1 PPA1 TFAM NAXE ACADM ME3 C1R TLN2 CMBL CLIC4 PHB1 PPP2R5A TSN GET3 TMSB10 AIFM1 TNNI2 USO1 GPD2 CUTC SND1 PCCA RPA1 LRPPRC B2M ADAMTSL1 KRT13 DDX17 EMILIN2 ITGA6 PEA15 ACAD9 COL14A1 SPG7 BCKDHA OPA3 LHPP PRKAR2A TOM1L2 HDLBP MYOZ1 ME2 IARS2 NPLOC4 TMED9 ISOC2 GNAI3 ANXA11 GLRX5 PCMT1 PRKACB PSMD2 HMGN5 GNAI2 SLC25A12 CTNND1 TBCE NTPCR FECH ACE TMED4 MYH11 PDXDC1 HP1BP3 LACTB ATP5F1A HAGH DHRS7C LTBP1 LARS1 ACSL1 RPS14 NAPA CLPP AUP1 NEK9 ART3 ACOT9 PITPNB VPS26A ACSS1 CZIB NDUFAF4 SYNPO2L LMOD3 GORASP2 CAMK2A MYL6B TRIM28 CNRIP1 TMEM33 ACOT2 STAT3 ACP1 NPTN EPB41L2 CUTA RUVBL2 COPS4 TAPT1 HSPA4 SPTB BKGD LDHA NT5C1A HSD17B4 PTRHD1 PDK2 TMEM143 SPTBN4 APIP CYP4B1 UBAP2 MYPN MAP2K3 HNRNPH1 ADIPOQ PPP2R1A PSMC4 VARS1 RABGGTB HP ERGIC1 RARS1 EIF3L PGM3 TTN CPB2 EIF5B PTGES3L NCKAP1 THY1 A2M CRYZ FXR1 MPI STRAP NEK6 TIGAR ACTR1A DERA HBS1L AGT PTGIS POGLUT3 CASQ2 SCRN1 HPCAL1 APOOL IDH3G CSE1L ACTN3 AHCY DNM2 MAP2K4 NEB OSTF1 HSPA2 SHMT2 AKAP12 TNS1 HEXA DHRS11 FAM114A2 ACO2 ENG KLHL40 PLVAP MYO1B DBP CD9 RHOT1 MPP1 COL21A1 PDP1 ALDH4A1 HSPA1A MCU POLDIP2 DLAT NUCB1 CAP2 H2AC1 RCSD1 HIKESHI MESD GSTO1 CLTC NAP1L4 MAPRE3 STAC3 QDPR VPS28 YBX2 C9 ACAA2 PPOX EIF4H ISCA2 RPN2 LMNA PARK7 TMEM109 ALDOC COL15A1 THBS4 A1BG TPD52 PPP1R7 CP BAG6 ATP2A3 UCHL3 LNPEP PKM SYNC SF1 FLOT1 PSMD14 GSTZ1 ALDH1A1 TGFBR3 KGD4 GLOD4 ACSF2 HSPB6 FIS1 HSBP1 TIMM9 FARSB OAT CHDH KLHL33 ARCN1 TCP1 PDCL3 ENO2 MYG1 KPNA4 NANS PRMT5 ACTA1 RPL24 ECPAS TINAGL1 NIBAN2 SPTBN1 RPS2 ABCB7 NAMPT HSPA12B HCCS RTN4 TPM4 SPCS2 SUCLG1 MT-ATP6 PARL VPS13C PSMD4 PROB1 TSLIG3A THEM4 SLIRP UBAP2L ECH1 TIMMDC1 CALD1 CLTB EMC2 MYL12B MICU1 EVPL TBCD CENPV SERPINB5 NPEPL1 NEXN CLTA SYNM UGP2 FMO4 GART RANBP2 DNPEP SMTNL2 COX17 RBBP7 EIF3E PDLIM7 PTGES2 ITPA FITM2 COPZ1 ATP6V0D1 HSPA9 CPOX VAPB PGM2 ACSS2 MDH1 CRKL DPP3 MYH4 TBCB ARF6 MECP2 ALDH3A2 S100A4 AGPAT5 SNAP23 TACO1 COX4I1 PALM2AKAP2 FGA CRYL1 MAOB DBNL CS ITGB1BP2 DNAJC11 MAPT ATP6V1A PKP1 MAPK12 PDLIM5 BPNT1 PSMB5 UBA3 DNAJB2 CST3 SCRN3 MANF MYL3 PACSIN3 SYPL1 TXNRD2 NRBP1 PGRMC1 SEC23A LRRC20 TMX3 SF3B3 EPB41L3 CCT7 CAB39 CHMP5 MYOZ3 AK4 BCAP31 CRYM PGM5 ARPP19 GNAQ SERPINC1 HUWE1 CSDE1 ELOB SNCB DEK VPS35 ADHFE1 PRXL2A LRRC59 PGRMC2 CMPK1 ABHD11 USP24 DYNLL2 NAALAD2 ACAT2 TWF2 STIP1 HIF1AN TMPO NIF3L1 PPM1A SERPINB6 ACTR1B PSMC3 FTL SUCLA2 DYSF C6 BCL2L13 CFL2 PHEX INPP1 NT5C3A ALDH1A2 CA4 MLIP SYNJ2BP-COX16 PGLYRP2 SERPINA6 UQCRQ BPIFA1 HACL2 CPN2 VCP ITGA5 EIF3J ANK2 SNRPD3 ECM1 COPB1 ABHD14B SUOX CAPG LXN ANXA5 COPS3 AP2A1 KYAT1 MPZ EHD4 YWHAZ ENPP1 AGK NDUFB9 CDK5 NOL3 CD36 ANPEP C2 AASS PRKAR2B ELF1 RPS19 RABGGTA VAT1 TNPO1 DCTN2 ABLIM1 SGCD PPP1R12B SPRYD4 OSBPL1A NAP1L1 SEPHS1 APPL1 COL6A6 ABCA8 CLTCL1 CDV3 LUC7L3 ADAR MYBPC1 FERMT2 YAP1 PFDN1 CD34 PSMB7 DLST SYPL2 EIF3A ACTC1 MYOM3 LMNB1 TM9SF2 CHCHD3 BLMH AIMP2 LAMB2 UFD1 COL5A2 DDB1 EFTUD2 ADH5 RPS9 MSRB3 LAMTOR3 PGD UBE2K TUBB CD44 BPHL SQSTM1 GNAO1 ATP1B1 OCIAD1 HSDL2 LMOD1 COMMD3 TOM1 MRC2 ARPC5L COQ7 IDH3B PHOSPHO1 NUCLEOLIN PFDN2 PPL PLGRKT MYH13 RPN1 ARMC1 KPNA3 COPS5 DES COX5B MTX2 UBE2O SNX3 C7 BCKDK PPIH GPD1L DST MCCC2 SERHL2 CELF1 TPP1 DHDH OBSCN ECHDC1 USP15 GSTK1 MME PLCL1 UBE2M IPO7 MYL11 USP5 PDCD6 CNTN1 NME4 PNP KIF5B CAPN1 HK2 LTBP2 DDOST PSMB4 FBN1 XPNPEP1 UBXN4 COPS2 CLIP1 LAP3 COQ9 COX20 SOD1 FUNDC2 SDHB SPTA1 PROC GPHN KLHL31 DCUN1D1 MAPRE1 RAB1A GSPT1 PEPD NDUFA2 MARCKS ATP2B1 HEBP2 CPT2 SRI MYOM1 GCLC FETUB RAP2B PRPF8 RAC1 MAP1B SNX18 UFM1 ATP5ME MLYCD DNAJA4 BAG3 CAT ETFA DDO NHLRC2 RDX PSMC2 RPS5 PDHA1 KRT4 PTRH2 VIM FBN2 TOP1 TMOD2 UBA5 S100B KTN1 ARL3 RPS28 RPL18A HSD17B8 RPL14 IVD GLUL AP2M1 SNRPD2 PDAP1 CLYBL MRPL38 LYPLA2 COL12A1 CASQ1 ALDH6A1 FBLN1 GCDH CCDC127 SF3B1 CMYA5 F10 NCAM1 MSN QSOX1 HMGB2 DMBT1 RAB5B ABHD16A RPL3L MST1 HSPG2 KARS1 SUN2 DDX6 MYBBP1A ATP5PD IDH1 SEC24B PYGB UCHL1 OLA1 SACM1L ACTB PSMD5 SRSF7 LIMCH1 CKB DHX9 BDH2 BPIFB1 PDK1 RTCA TWF1 SNRPE RTN4IP1 RER1 PHKG2 C1S AZGP1 MFN2 SERPINF1 CSNK1A1 CCT2 TIMM21 SMPX PAFAH1B3 SERPINB10 HADH CAPRIN1 SGCA PDIA4 MACROH2A1 HECTD1 PREP OSBPL6 HSPB8 DIABLO TOLLIP ADPRS TXNDC12 PRELP NDUFAF3 AOC2 RBKS CDIPT SRL CYP1B1 MAN2A2 AP1B1 ATP6V1H GSS NUDT5 NIBAN1 SLC25A20 VCL DHRS7 SERPINA5 EPRS1 STX7 TPR LYRM7 MTHFD1 AGBL1 ITGAV RTN3 LPCAT3 BTF3 UBE3A ATP5MK CDS2 MZB1 GNPDA1 KRT31 KRT19 MFAP5 DCPH1 KRT1 PSMA6 NDUFB4 TMOD4 VCAN ACADL MLEC HLA-C OXCT1 DAD1 AMBP RRAS2 EIF3C PERM1 ETFDH TNNI1 PRKAA2 MYOM2 DPT APOH UQCR10 CTSB HMOX2 AGL ERMP1 FLNC THYN1 APOA4 NARS1 COL3A1 PIGS RPS8 TOP2B LMAN2 PSMD12 MMS19 MTAP TJP1 KRAS ACSF3 MAPK14 CRABP2 KRT8 YWHAB DCTN4 MRI1 SGCG PFN2 EZR G6PD INA SCP2 VTN THNSL2 STXBP3 CYB5R1 TOMM70 RYR1 ZG16B DDX5 FHOD1 PSMA2 HSPD1 ARL6IP5 RAB18 PHB2 CORO1C NDUFA8 MMUT COL4A2 ADPRHL1 KRT14 ERLIN2 NDUFS1 PIR YWHAQ AUH TRNT1 EIF4A2 PPP1R1A SERPINB1 MYL2 CDH13 AK3 ARL8B FBLN2 SVIL DSP CKAP4 FGB UBA2 VBP1 DNAJC7 AGPAT1 LAMB1 FAM162A JCHAIN PDCD5 PMPCB ARPC4 FITM1 GLIPR2 RTN2 MIMS1 ITIH3 MPDU1 NUDC MTCH1 CMAS AHNAK SMTNL1 HBB TPP2 HERC4 DPYSL2 NOP56 GRB2 MRPS27 FASTKD4 CNDP2 EPB41 GCN1 AHSA1 STXBP1 RAB8B PRKRA GTPBP1 GSTM3 NDUFA6 SNX5 HNRNPU DNAJB4 TRMT10C TUBB6 ECHS1 SFPQ CBR3 CSRP3 ACP6 SULT1C4 AMPD1 MYL4 DCUN1D2 DPM1 SSR4 CYP27A1 PDGFRB NAA15 PARP1 COQ5 FBXO30 TMED7 LAMA2 USP47 COQ8A NDUFA10 CRABP1 APOA1 ATP5PO EHD3 ELOC TMEM11 FKTN CCT3 CCT5 ADPRH KPNB1 MBL2 DMD EMILIN1 SNX9 USP9X DDAH2 MPST MYH8 EMC3 GSTP1 NID2 CSRP1 AADAT ABI3BP RAB14 ESYT2 LDB3 DYNC1I2 EMC1 TARDBP AFM STOML2 ILF3 RAP1GAP2 ABHD14A-ACY1 IMPA1 AK1 MAP7D1 TMCO1 PRDX1 MRPL1 HRG COQ6 KLKB1 C4BPA PPIB PDLIM3 NAE1 DLD ENDOG ADSS1 HPX TUBA4A GUSB OPA1 MCAT NT5C SLC25A3 EIF3K ALDH2 AHSG NIPSNAP3A POR FRMD3 ACSM5 IL1R1 FAAH TUBB4A ATL3 HDHD2 CUL2 BTBD9 NUDT2 CANX COBL PPT1 TMED10 AARSD1 NDRG1 ERAP1 CCDC6 TARS1 ARF4 COPS6 LAMP1 NSFL1C CLPB ALDH5A1 ACAA1 HSD17B14 PRPF19 SCO1 GYS1 RBM8A RPL12 INMT CFH DERL1 S100A9 OGA ATP6V0A1 CCDC47 ACLY APEH CAP1 PSMD3 PTX3 ARHGAP1 ACACB NSF CAND2 SMDT1 GALK1 SERPIND1 PMM2
Column: 12864_2022_8975_MOESM1_ESM.xlsx-c_interaction-Table_S1c_Proteins_significantly_affected_by_the_interaction_of_age_and_hydration_status
Caption: status, and interaction between age and hydration in rabbit vocal folds. Proteins identified at **1**  Additional file 1

Paper: PMC9677652 (part 2 of 2)
